Gene lists read by software from the paper's tables and supplementary files (Rummagene). Names were converted to human gene symbols, whatever the organism studied; row order is not kept.

Genes (8): CSF2, IL10, IL13, IL2, IL3, IL4, IL5, IL9
Column: COD-88-10-s002.docx-2-Cyto_chemokine
Caption: radiation therapy. Patient characteristics have been previously described, (6) and are listed in Table **S1**  Table S1 patient characteristics Table S2. MSD V‐plex kits used for mesoscale analysis Table S3. Receiver operator characteristics (ROC) data, part 1 Table S3. Receiver operator characteristics (ROC) data, part 2 Table S4. Raw data (pg/ml) of top 10 analyte/culture condtition combinations Table S5. Correlation lymphocyte proliferation and cytokine production tests  Click here for additional data file

Paper: PMC10087880
